Paper: PMC9439955 (part 1 of 3)
Gene lists read by software from the paper's tables and supplementary files (Rummagene). Names were converted to human gene symbols, whatever the organism studied; row order is not kept.

Column: 41564_2021_1049_MOESM4_ESM.xlsx-SupTable16-Gene_Ensembl_ID
Caption: Supplementary Tables 2–13,15–17,19–31,33,34,38–53
Genes (1313): AFF1 DEFB107B SLC35A5 HMGA1 EGR2 TPPP3 LPCAT1 NRN1 OAT FABP6 SLC25A25 INSL3 PET100 FLVCR2 RPL39 HELZ2 SPATS2L CCDC194 MAP2K6 NEMP1 PSTPIP2 RASGEF1B RNASEH2C SMPD4 SUPV3L1 IRF2BPL MRPL52 IL7R PARP14 CASP4 TEFM DVL1 SPNS2 MMD SS18L1 TEX53 OPTN FOXN3 FCN1 PLCB3 YPEL2 HBP1 C1QTNF7 EGR1 FCMR NXT2 NCKIPSD CYP27A1 TEKT2 FBXL15 LAMP3 CCIN PHGR1 PTGES TPRA1 PIAS4 SPRED3 INSIG1 MED12L AGPAT3 NID2 BRCA2 PLAAT4 NAT9 CTNNAL1 ESD TMC4 TDRD7 TMX3 SLC39A6 AGTRAP C5 CD99L2 ACP6 RSL1D1 IL18R1 CMPK2 DEXI SLC45A4 P2RY10 STN1 RNPS1 PLA2G10 ATG2A UNC45B SCGB1A1 LGALS9 ISCA1 SERPING1 ZNF347 H2BC21 HECW2 TNFSF8 DUSP2 GALM MDM2 CD74 CHCHD6 TFIP11 SPOCK2 PHF13 REEP3 CDKN1C BUD23 UAP1 PSME2 PGM5 GPX4 EMD IL6ST ALPK3 PANK4 PSMB8 RAB3A LIMK1 RPL23A KLHDC2 KAT6B SH3BGR ZFP36 TRIM21 PGPEP1 SLC6A8 BRAT1 ATG4D CNDP2 PEX11B AREG CEP131 COMTD1 TRMT2A BNIP3L HLA-G PNP REXO2 TRIM14 IDH3B EIF1AY MPRIP PODXL2 STOML1 IL36R STX17 MXD4 MPIG6B PPP1R14B DHRS12 PLAC8 ATG4B BAK1 NABP1 UQCRFS1 FUZ ODAD1 EIF4G3 KATNBL1 ADAP2 LPCAT4 SHISA5 HLA-DOB HLA-DPA1 DDX41 HEATR5B TMEM134 LAS1L NOMO3 PLK3 CLCN5 EDN1 PRKG1 DRC1 MRPL55 NME4 ZBP1 HMGN3 PCGF5 ZFYVE26 LRRC42 PARP11 SPINK4 WDR4 SEMA6B OLFM4 EFHC2 GIMAP2 RHOF SAMD9L PXT1 TUSC3 IFIT5 SLC14A2 PIP4P1 UBR1 ANP32D NAB2 VAT1 JUND CRISPLD2 CD177 CROCC PTGS2 BTNL3 MAP7 TMEM150B CD2AP IRF7 WDR48 DUSP7 NUCB1 RBCK1 NAAA KPTN PPARD CREM LOXL3 SLC25A33 CPLANE2 MAFK RNASEL C3 MYBPHL CASP10 ATL2 H2AJ CASP1 NPDC1 ANKRD9 ANXA3 TARS1 FAXDC2 RUNX3 RAD23A TKTL1 NASP DYNLT1 EPDR1 H6PD BCL2L1 SLC7A5 FCER2 SLC35E3 OXSM ERI1 LHFPL2 ETV7 DNAJC1 ARSB MYO10 NFIC FGD2 PHACTR2 CCDC146 OTX1 IL15 TENT4A CD5 SLC27A2 GALNT3 MRPL1 HEBP1 ADK POLE3 TIMM10 ZNF684 LAIR1 CCSAP ENPP4 GK STS HBB RIPOR3 RBM43 SLC43A3 SMTNL1 CASP7 OTOF NGRN EPG5 OASL CLPP SELP COMMD4 OR2B11 GBP2 SLC46A2 OSM PDCD1LG2 TBC1D15 PLCG1 CRISP3 GSTP1 KLF11 CD274 SLC15A4 AIM2 MOAP1 CARD19 TRANK1 OR52K2 DAAM2 ARHGEF40 GPR157 EIF2AK2 NDUFS7 GPATCH11 RCN2 HOXA1 PI4K2A AGAP3 TAFA2 TRIM9 ZNF331 XAF1 PIM3 APOL4 ARHGEF11 TSPAN13 CFAP45 MAPK8 MROH5 GPAT3 NDE1 TRABD RUBCN UBE2L6 HLA-DPB1 ABCG1 RIN2 MYRIP TLR5 FANCA PDE9A TESK1 FCRL1 DUSP5 GSDMC SNX20 DRC4 NOD1 NXT1 TNFRSF25 DPPA3 PLSCR2 ARID5B CHD6 VEGFB ABHD17A UFSP2 ABI3 CPNE5 TMC6 SRBD1 ACSL5 BEST4 CPXM2 ARHGEF3 HLX GAPT TMEM176B PPM1F AKR1B1 SAMD1 IL12RB1 SAMSN1 TNFSF13B BATF3 ATP2A2 MRPS15 TPP1 RANGAP1 MAP2K7 CLDND1 DDX60 DCST1 GBP3 TGM3 CPVL PRMT1 SSB CCL2 MAPRE3 TSPOAP1 TLDC2 KIAA0040 LRP3 TP53RK ZNF133 ASNSD1 SFI1 FAAP20 STAT1 LILRB4 ZDHHC13 CEP162 CTSA AIG1 SMAD3 IGFLR1 IFI44 GUSB PER1 RUNX1 PLSCR1 MAPK14 RIGI RCBTB1 CGAS TRIM5 C19orf12 CLCN6 LYPLA1 TDP1 NOP56 EPB41L5 SGK3 SMCO4 ITGB4 SLC27A3 DUT GATA3 BATF2 WDPCP HSF2 TPRN HIC2 ZBTB7A SIGLEC15 ASPHD2 CNNM3 LMNB1 MLKL ARSD TCFL5 SQOR SEC14L1 MORC2 ZNF705A LPCAT2 H2BC18 BRICD5 AOC3 LHFPL5 MCM5 PRR11 GLOD4 CXCL8 DOT1L DPYD TGFBI STIP1 SGSM2 APOBEC3D CKLF-CMTM1 MX1 PDXDC1 ENTPD2 NSMF SEC24D SP140L TXNDC16 CD93 LINC02798 ISG15 HSPH1 NXPE3 VAMP5 ALDH2 ATP7B VSIG10 RFX2 PHF24 MYL12A WIPI2 MAP1LC3A CKB PADI2 CNTRL SERTAD2 MOV10 NMI SNRPD1 HNRNPLL BCR CD4 TIMM44 GIMAP6 ZNF90 NMRK1 FCRL6 TBCK MYBPH RNMT MICALL1 FANCI CMTR1 SLC25A29 FAM117B ATXN7L2 ANO6 TAF5 PARP12 FAM111A AANAT RAB19 TREM2 TELO2 GBP1 PPTC7 KREMEN1 CXCL6 RHBDF2 VRK2 FERRY3 CEP97 ATAD3A NBN UNKL GBP4 LMNB2 EBP RUFY4 ZAP70 MRFAP1L2 TRAPPC4 SNORC BLVRB RMDN3 WDFY1 RNASEH2B WDR5 H4C3 NIBAN2 HSPA1B RAPGEF1 HES1 ZNF395 BACH2 KCNC4 ENDOV POMT2 IFI16 RAB39A PBXIP1 TMEM120B CEP95 CCDC154 LONP1 VSIG8 BRF1 KLHL21 TRIM38 ZNF276 TMEM229B MTURN RNF166 HBG2 AK6 TCN1 PDE4DIP ANKRD55 RHOQ SDC2 ZNF75A RHOB MAFB DMRTC2 GYG1 LIPM DUSP3 FRMD3 SETD1A GCNT1 TAS1R1 EPSTI1 CAPG RGS1 BRD1 MAPK8IP3 KSR1 GRIN3A TGIF1 ACSL3 TTC9 PRKRA OR52K1 SPATA6 KCNH2 HIBADH ZFP92 MAP3K15 POLR3E GNL3 MSRB1 ADO CRY1 SYCE3 ZNF746 PLEKHG3 CFAP20 METTL6 GSDMD APOL2 SERTAD1 METTL21A ARL4A LAGE3 NHLRC3 JMY ABCA13 CFAP161 SLC39A8 DLEC1 PPBP HMGN4 CACNA1A NAIP F5 DNAJC15 DCPH1 SLC12A1 RMI2 DNAJA3 ADISSP EIF3J PRRG4 AKT1 TERB2 FRMD4B ZNRD2 TLR4 ZC3H7B ISL2 HMG20B ARL3 APBB1 ZNF326 KYNU TBL3 PLEKHG2 ABTB3 BTN3A1 TULP2 VAMP8 ZNF682 CABIN1 THRA LY6G5C GMPS DLG5 CAMP SLC19A2 RGS16 BANP NOC4L VLDLR SLBP SFXN4 IL2RB CDK2AP1 FES LNX2 FBRSL1 GRIN2C SERPINB6 LILRA5 ANGPT1 DNAJC21 LGALS9C PNPLA2 GBP6 PRPS1 ZBTB5 C5orf58 USP18 CCNG2 KLF10 WASHC1 LY6E WDR86 CLEC6A FOS NPM1 DYRK1B RNASE2 RHOT1 PLXNB2 CMTM3 ARHGAP21 ALKBH2 IFITM3 HK3 GYPC C19orf53 SIGLEC12 HCRTR1 ERLIN1 BMP6 CD59 H2AX SP140 XRN1 CKS2 BTN3A2 RHOC MCTP1 CENPB NR1D1 FAAP24 VNN1 ITGA2B FOCAD SLC3A2 ADAR IL24 FBXL5 CAMTA1 DNAJC13 PLCB1 ALKBH7 EIF4E3 SLFN12 TIFA MIEF2 TIGD3 SLFN5 RAVER1 MOK TMEM268 NIPAL3 SLC26A8 KLHL24 CD28 CHST2 VCAN AK9 IZUMO4 SURF2 MIMS1 MAP7D1 SMARCD3 SLC38A12 CPSF6 ARMC2 MR1 C1GALT1 MESD CCDC167 TPP2 EHD4 MEF2D HIGD1C OPN1SW NDUFB5 GTPBP2 MNMIP1 CD300E CACNB4 PRDM8 DYNC1I2 RHOH FBXO39 TNFSF10 RNASE6 CRTC2 FAM151B SCARB2 H1-10 ZNF574 DTX3L SLC67A2 TMEM160 ORC1 CACNA1E HOXA2 PRADC1 ABCC5 RHCE KLRB1 GRAMD1B CDK5R1 SLC41A2 RNF213 GPR19 IL15RA CNGB1 LYRM1 HEY1 SERPINE3 ADA2 RAB40C ATOSB ABCC6 ZNF518A SESTD1 LUC7L RAI1 MTHFD2 RETN DNAJB1 DHRS9 APOBEC3G FAM241A FLT1 SYNJ2 CIMAP1B ZNF708 DUS2 CAVIN2 RFC4 CA4 OPN3 HDAC5 OPA3 CD36 HMOX1 ZNF83 SIGLEC1 IRAG1 RTP4 TREML1 TNFRSF4 MYBL2 PF4 HEATR3 SLC2A8 CIITA CARD6 ATP9A NUAK2 TBC1D8 MCM7 GPCPD1 CRY2 PPIA QSOX2 ACTR3C RAD51AP1 MARK4 TEF GNMT NIPSNAP3B YBX3 SPRY2 EXOSC2 FGF13 KIAA0930 TSPAN2 EFNA1 TMEM106B TDP2 NR1D2 AMIGO2 FAM50A TSPEAR H1-2 SEMG1 UBXN11 SUSD3 DUSP8 PHF11 MT2A ZNF200 STAMBPL1 GEMIN8 CPM SLFN11 KBTBD11 GABBR1 VPS9D1 CCNJL ING2 IRF2 FBXO44 ADPRH C1orf35 DNAJB2 CNIH4 ZCCHC17 ARAP2 ASPRV1 PRSS8 AGRN BHLHE40 ZNF155 SPTB WSB2 COX7A1 IDH1 TRAF4 ASAH1 ZNF43 CCT4 KLF16 PCED1B YEATS4 NAA25 C22orf23 SQSTM1 PPOX TMX1 SLC4A7 KCNJ15 SPARC RPL18A FMNL2 H4C8 GNGT2 JUN RINL CASP5 STAC3 PSMB2 ANKRD22 TRIM8 MYOM1 IGSF23 HS2ST1 SCAP KLK14 ZNF124 ARG1 BICDL2 NR2C2AP RNASET2 SIN3A RBM11 ZNF316 MXI1 USP12 HSD17B12 SNTB1 SAMHD1 PLCD1 PPM1K NMRAL1 TYMP P3H3 PDE4B FCHO1 TTC39B PARD6B COL13A1 ZNF85 INTS11 CHTF18 FIBP STAT2 FYB1 ZNF438 AP1S3 PML CREB3L2 SUSD2 TXNRD1 SYVN1 TNFAIP6 MTERF2 RMND5A BOD1 MRGBP RNF222 DHX58 RAPGEF2 ANXA10 ADAM15 RPS3A PARP3 MACO1 ITGA1 RBM38 STOM KCNJ6 ENOPH1 TARBP2 NADK2 PIM1 CD86 MKKS NOL6 ZNF496 HSD17B10 TRIP6 FBXW7 HERC2 KLHDC7B VPS13C PUSL1 PRPH2 RBM44 TCF7 INSL6 UBA7 IFI6 PDRG1 C1QTNF12 SCYL3 RBBP7 AKAP13 FUNDC1 AZI2 FBXO38 KDM4B SERPINB9 NAXD GPR162 TRIB2 TACR2 ZFYVE21 NDUFA6 MPHOSPH6 ZNF598 SUGT1 SNN FKBP2 TRPM2 SCML1 SPHK2 EIF2AK3 EXOC3L1 ARRDC5 DSE ZNF219 MCRIP2 CPPED1 HS6ST1 BORCS6 HYAL2 TIMELESS NTNG2 PLEKHG6 XYLT1 HVCN1 DOK3 SEPHS2 CNTNAP3 SLC30A1 TMTC2 CETP DAPP1 RIPK2 AMPD2 EGR3 AOC2 BMF KIAA1958 BAIAP3 PHEX SAV1 PRKCH FOXO1 EXOSC4 XRCC3 PLVAP ATP1B3 LYSMD2 RNASE3 GGT5 POLR2I POLK RHEBL1 TRIM69 ARV1 TDRD9 ZCCHC2 ADCY3 GGN EREG FNDC10 LY86 RRP12 FREY1 GAL3ST4 SNRNP25 PANX2 RAB24 NELFA HLA-DRB5 ROCK2 PSRC1 METRNL TMTC1 PDE6H SLC40A1 GTF3A P2RX4 HERC5 PHOSPHO1 DBP CLEC4D HBD LIPN FLVCR1 DNAJB5 DNMBP ELF1 AP2A1 ULK1 F3 GNB3 TRAFD1 TMEM60 SEC31A MICAL2 APOL6 RNF126 ZNF493 SP110 ACTG1 MAZ CYP1B1 CLN8 ERCC8 IL18RAP TTLL4 NFKBIA CSTF3 LBH NLRC5 RSPH14 SLC49A3 IFI35 TRIM3 IFI44L MAFG FBXO6 SMARCAL1 TXNDC2 GCH1 RBM15 RSAD2 LLGL1 FANCL CDAN1 ATF3 HSP90AB1 TFEC EML2 NDUFS8 COQ8A COA6 PARP9 SIVA1 S100P KLF5 MORN3 SNRPA1 APOL3 SCARF1 BBC3 ASF1B BMPR2 BATF GCLM CC2D2A VPS18 RHOU CYB5R1 MFNG SLC25A24 PTGER2 TOR1B TSPAN17 OLR1 MATCAP1 DENND1B BTN2A2 TRMT1L THOC1 LDHA NCR3 STMN3 CYB561 CISH ATG9A CRTAP PF4V1 CUTA NFATC3 NR2F6 LARP1 ZNF429 ANXA1 RRP1 CDK2AP2 IRGQ NAT8 CIB1 DBF4 RPS26 VWF JAK2 PACSIN2 IRAK2 MYLIP RPH3A ECHDC1 PLGRKT MYEF2 LRRC8A SRF SLC48A1 SMPDL3A RAB27A MFN2 EIF3CL NACC2 BMX CCND2 PSMB9 SCAMP3 THAP7 SPATC1 ACADM DRC8 KARS1 LDAF1 NUFIP1 PIK3AP1 PXDC1 NCOA7 UBALD2 SECTM1 BST2 HERC6 CLMB MTBP GRIP1 TMEM240 CD44 DPEP3 ZBTB46 HBA2 MYL11 APOL1 CD48 SH3D19 C6orf136 PGP GOLGA8H CHD4 ABCA1 KLF4 GRHPR SORT1 HLA-DMB ITPR1 LCN2 SLC25A36 CTSO GDF15 ACO1 TNFRSF18 NSF RAP1GAP ISG20 YIF1A IL23A GBP5 NOD2 C2CD2L STRN4 LGALS8 MVD THNSL2 PITPNM1 TRIT1 HSP90AA1 RPLP1 NUP205 GRAMD1C DNAJB9 GPD2 CD69 H1-4 DDX60L PIP PTP4A3 RHBDL1 TC2N PARD6A ASH2L GRN BTN3A3 MMP8 GLB1L LTK OBI1 OAS1 LTF SAMD9 ANKRD23 RDH12 C5orf22 NUDT16L1 CHRNB1 SP100 BRD3 TMEM158 RCL1 ELOB CYSLTR1 CTH LIPA IFIH1 GNB4 PARP10 MEF2A REEP4 EFHC1 BPI NLRC4 PTMA RAB36

Column: 41564_2021_1049_MOESM4_ESM.xlsx-SupTable16-Gene_Name
Caption: Supplementary Tables 2–13,15–17,19–31,33,34,38–53
Genes (1329): UQCRFS1 SAMSN1 MCRIP2 ATG9A VWF ECHDC1 TRIM21 CUTA CFAP20 NXPE3 OBI1 TRAPPC4 ITGB4 GGT5 LTK RIPK2 CYSLTR1 HK3 RBM15 CIMAP1B GPR162 SAV1 OPA3 MX1 SLC25A36 GPX4 SMARCAL1 EML2 RAB24 BTN3A1 NDUFS8 SP140 NGRN CD99L2 IDH1 UFSP2 HSPA1B OR2B11 GUSB CGAS RNASEL NOMO3 GIMAP6 PLCB3 AGTRAP ASF1B DUSP8 CMPK2 H2AX ZBTB7A CCNJL VRK2 RHOT1 EDN1 PHACTR2 PLVAP C3 SUGT1 C5 PPTC7 HERC2 LCN2 PHF11 WDPCP ARHGEF11 RNASE6 RBM11 KPTN OTOF RBM44 ASH2L TRANK1 C1GALT1 MR1 RAPGEF2 CSTF3 FAM50A BORCS6 HBP1 ROCK2 RDH12 SYVN1 WIPI2 ANXA1 UBR1 NMRAL1 CISD3 LPCAT4 TMEM120B GLB1L TC2N FBRSL1 KLF10 SPATA6 ZNF682 PRPH2 ORAI1 FAAP20 APOL2 C2CD2L CASP5 STMN3 TXNDC2 MNMIP1 SLC15A4 BAK1 ZNF684 SEC31A CDAN1 FANCA ZNF347 KCNH2 C1orf35 EIF4E3 AFF1 ABCA1 TRMT1L SLFN12 GPATCH11 CASP10 ERLIN1 RAD51AP1 SLC40A1 FAXDC2 PLAAT4 FAAP24 GSDMC GRHPR ZFYVE21 TREML1 SLC27A2 NOD2 KLHL21 DUSP2 SPINK4 EGR2 HBA2 PIAS4 PPOX RMI2 RNASET2 DNAJA3 DYRK1B CNTRL SAMD9L TAFA2 TGIF1 TEF RETN ING2 BHLHE40 RUFY4 OLR1 APOL4 ATP1B3 RNF166 LLGL1 TEKT2 TLDC2 BAIAP3 TRPM2 DLEC1 ZCCHC2 TMEM106B PANX2 GBP3 TSPAN2 RPL18A CD93 ZNF429 ZNF85 NDUFS7 CPXM2 BANP SIGLEC5 RRP12 RSL1D1 LAIR1 GSTP1 CPPED1 NR2C2AP TIMM10B SS18L1 HOXA1 SPRY2 ITGA2B MIEF2 GABBR1 DOT1L GPD2 IRF7 NADK2 GK DRC8 ARG1 AZI2 MAP7D1 RNASE3 LILRB4 GCLM PLGRKT RIN2 TNFSF10 SGK3 SLFN5 AOC2 SLC39A6 PRRG4 PLK3 HEATR5B KLF5 KIAA0930 ATG4D EFNA1 TAS1R1 C1QTNF7 KIAA1958 FREY1 TMEM240 ADPRH TNFRSF18 SAMD1 C5orf22 MYL11 DCPH1 PTGES PTP4A3 PDXDC1 VAMP5 CC2D2A PANK4 CFAP45 IRAK2 SQOR ZNF155 TRABD ATOSB CD44 ZBTB46 COMTD1 OAT LRP3 PLSCR2 LY6E RUBCN SPHK2 TACR2 KBTBD11 CEP162 BTN3A2 CD274 YEATS4 ADAM15 SPATC1 PI4K2A NCOA7 TNFRSF4 FLT1 AP1S3 NR1D1 DUS2 NRN1 SPOCK2 FES UBE2L6 GPR157 LHFPL5 MYOM1 TBC1D8 APOBEC3G ATG2A RAB39A HS2ST1 SUSD2 DEXI SCGB1A1 SLC48A1 TBCK HDAC5 CCT4 IL36R CYB5R1 PIP DVL1 TNFSF13B GCNT1 BRD3 EXOSC2 ALPK3 SMAD3 OASL TMEM268 HS6ST1 LGALS8 DYNC1I2 CCSAP ZNF708 C5orf58 TRIM8 PNPLA2 HSP90AA1 EPG5 GLOD4 SP100 FERRY3 TEFM ZNF75A EBP TDRD9 TMEM158 CAMP PEX11B TMTC1 CNTNAP3 RHOC YBX3 SERPINB6 LBH EGR1 MED12L SIN3A ACSL3 CHRNB1 CRY1 RNF126 SCAMP3 NUDT16L1 PHEX HERC6 CDK2AP2 GBP6 GBP1 NFATC3 HIGD1C WDR86 NAB2 NABP1 RPS3A H2AC18 DPYD CKLF-CMTM1 GBP4 CLMB NCR3 CCDC167 ADO IRF2 VPS13C GRIN2C SCARB2 AMIGO2 MORN3 H2AC8 FAM241A PHGR1 OXSM METTL21A LUC7L NOC4L CDKN1C SERTAD1 RANGAP1 THAP7 NMI SAMHD1 STOM CD177 HCRTR1 GRIP1 PLXNB2 TKTL1 IFIH1 ISG20 TIMM10 PDE4DIP NTNG2 NXT2 PSTPIP2 DRC1 NAIP LARP1 SPNS2 DDX41 BATF3 BTN2A2 FOCAD CLDND1 DBF4 RHBDF2 RAPGEF1 SFI1 TTC39B CD59 GTF3A GRAMD1C ZNF493 BRF1 APOL3 DHRS12 MORC2 PARP9 ZNF598 KLHDC2 PRDM8 STRN4 IL6ST VEGFB MESD CABIN1 SYNE3 GBP2 IL18RAP TMEM134 RHOF MXI1 CD300E LGALS9C SUSD3 CNGB1 C19orf53 THOC1 CDK2AP1 USP18 XRN1 CCL4 CCDC154 POLR2I H4C5 STS PML IL12RB1 EHD4 DMRTC2 CREB3L2 MYLIP SLC41A2 ARMC2 PGPEP1 LDHA CCNG2 METTL6 SEC24D IZUMO4 INTS11 PPM1F HOXA2 KYNU SORT1 SUPV3L1 RNASEH2B RINL NASP RCN2 ZNRD2 TTLL4 MICAL2 ACTR3C SAMD9 COX7A1 GGN IL15 GPR19 F3 EPDR1 TREM2 MAFG QSOX2 SIGLEC12 NAAA XAF1 MOAP1 NPM1 EXOC3L1 NPDC1 IRAG1 SEMG1 CA4 H2BC18 PIM3 ASPRV1 RIPOR3 BRICD5 HLA-DPB1 ALKBH2 FBXO39 TFEC MIMS1 TGM3 MYRIP RHOH GRN IL23A SLBP RSAD2 LRRC42 ZNF705A RNPS1 PBXIP1 UNC45B NUP205 ZFP36 SIVA1 ZFP92 TDP2 CREM PXDC1 EIF1AY H6PD MCM7 RNF222 HSF2 CHTF18 CNNM3 FKBP2 CDK5R1 BATF2 APOL6 TRIB2 CYP27A1 TRIM9 PHF13 USP12 HIBADH TRIT1 TBL3 ARV1 SLC26A8 ZNF496 CD74 NAA25 DSE MACO1 SLC14A2 OLFM4 OAS1 RHOB CLCN6 GNB3 DUSP5 MXD4 NAT8 BEST4 TPRA1 CKS2 TAP2 ANO6 MYBPHL APOL1 H4C12 RHCE SLC49A3 RMND5A ZNF200 ZNF124 ESD PDE4B MRPL1 MAP3K15 LMNB2 RAI1 FCER2 IFI6 TRIM69 MRPL55 DRC4 RHOQ BST2 HSP90AB1 CHD6 EFHC2 CENPB PLA2G10 PRR11 PIK3AP1 HIC2 CCND2 AKR1B1 MOV10 SPRED3 TRIM14 SNORC P2RX4 RFX2 LYPLA1 CASTOR2 FBXL15 MOK BMX MAPK8IP3 HNRNPLL P3H3 NSMF MYBL2 TAF5 PRSS8 POLK RBM38 TOR1B ITPR1 BBC3 HMG20B KSR1 RAB19 GSDMD ADAR SEC14L1 NXT1 GALNT3 DHRS9 ATP9A H1-4 H4C8 SH3D19 PPM1K RTP4 CPVL ENOPH1 PSMB9 SLC25A25 LAMP3 ASNSD1 KATNBL1 HBD GEMIN8 CTSO TARBP2 TPP1 CHD4 NOD1 JUND RAB27A MCTP1 LIPM AMPD2 STX17 TMEM160 ZNF90 PLCG1 SRBD1 FIBP RAP1GAP CASP4 DENND1B ATAD3A PF4V1 LIPN TNFAIP6 MCM5 CD86 FOS BRD1 SLC35A5 CD2AP HBG2 FANCI LAGE3 PLCD1 ADISSP WDR48 DYNLT1 PPBP CNIH4 ZAP70 VPS9D1 GNB4 ZNF43 KLHL24 PADI2 NHLRC3 ARRDC5 RCBTB1 RAB3A CD5 ADK FYB1 DPEP3 FBXO6 PPARD ARSB NR1D2 FOXN3 ZBP1 ATG4B CROCC IRF2BPL PARD6B MPRIP CTH EIF2AK3 NUAK2 ARID5B ACSL5 SCARF1 SLC25A24 KCNC4 DLG5 HLX DTX3L SIGLEC15 MAPRE3 VPS18 MAZ PIP4P1 BATF HSD17B12 NLRC5 RGS1 PSRC1 ZNF331 RBBP7 AGPAT3 SLC2A8 RNMT SLC3A2 SLC25A33 ZNF316 KLF11 THRA CISH DEFB107B PARP10 MAP2K6 SPATS2L TSPAN13 CD36 S100P AKAP13 TERB2 MRPS15 MEF2D WDFY1 FBXL5 ALKBH7 UNKL NOL6 ANXA3 POLE3 COA6 PRPS1 GATA3 SEMA6B PLSCR1 CHCHD6 TPRN NAXD CRISP3 FBXO38 LAS1L BRCA2 ZFYVE26 CD69 HES1 YIF1A SFXN4 SLC19A2 SMCO4 TGFBI TPPP3 ERCC8 PLEKHG6 PDE9A SNRPD1 CTNNAL1 ULK1 ATF3 BCR NAT9 ACP6 CIB1 PXT1 PARD6A LILRA3 GIMAP2 CMTR1 ZC3H7B WSB2 MATCAP1 CRTAP ASAH1 BOD1 CD28 FGF13 SLC38A12 INSL6 TARS1 BTNL3 CLCN5 HBB CASP7 PSME2 PGM5 PCGF5 DNAJC21 LILRA5 METRNL CHST2 LPCAT2 AGRN GALM VAMP8 RAVER1 UAP1 PARP3 ABCG1 ARL4A GCH1 IFI44L ANGPT1 TMEM176B POMT2 SLC4A7 HLA-G TSPEAR ARSD CIITA C19orf12 FOXO1 PGP DPPA3 KLK14 ADCY3 SERPINB9 SLC39A8 LRRC8A P2RY10 IDH3B CD4 CPSF6 KLHDC7B RBCK1 SNN ATP7B ACO1 FRMD3 TSPAN7 OR52K2 SNRNP25 MARK4 H2AC15 RAD23A VNN1 RUNX1 DNMBP ANXA10 RBM43 DHX58 MICALL1 CFAP161 EFHC1 ZBTB5 CCL2 CACNA1A NACC2 MAFB SQSTM1 H3C1 LHFPL2 NDUFB5 ANKRD55 AIM2 FAM151B NDUFA6 SCML1 PLEKHG2 ANP32D CLN8 STOML1 PTGER2 AIG1 DNAJB9 TIMM44 CXCL6 SCO2 RAB40C GNMT BRAT1 ITGA1 SLFN11 INSL3 SNTB1 TMTC2 WDR4 SIGLEC1 MYO10 MRPL52 GNL3 PARP11 ORC1 FCMR MAP7 FCRL1 TMEM229B SGSM2 BTN3A3 CXCL8 FBXO44 MPIG6B GMPS AREG MAPK14 TDP1 INSIG1 GBP5 FMNL2 SCYL3 PDRG1 EIF2AK2 CCIN KDM4B ELOB TUSC3 LY86 ENDOV TYMP RPH3A GYG1 FLVCR2 SURF2 ANKRD9 CPM NDE1 C22orf23 IFI16 FLVCR1 DNAJB5 TELO2 KLF16 COQ8A XRCC3 TLR4 PRKG1 VLDLR TFIP11 OPTN SMTNL1 H2BC21 KCNJ15 ASPHD2 GOLGA8H LTF MROH5 SMPD4 SYCE3 RASGEF1B CEP95 TMEM150B SLC30A1 SRF CEP97 JAK2 PTGS2 TLR5 NOP56 HEBP1 TUBB8 HELZ2 TRAFD1 PNP MYEF2 TP53RK H1-10 KCNJ6 GAL3ST4 HYAL2 ATP2A2 UBALD2 TCFL5 TRIM38 PER1 OTX1 LONP1 DNAJC1 HSPH1 TCF7 MAPK8 MAP1LC3A HECW2 NUFIP1 UBA7 H1-2 AKT1 SMARCD3 STAT1 AGAP3 ALDH2 MVD LPCAT1 TXNRD1 ENPP4 ELF1 CAPG BACH2 ABCC5 RNASEH2C PARP14 SPARC CKB SDC2 HLA-DOB CLEC6A IL7R PACSIN2 YPEL2 TMC4 RHBDL1 IRGQ AP2A1 GRIN3A TAF9 DAPP1 PPIA LYSMD2 POLR3E SH3BGR MKKS SELP PDE6H CD48 EPB41L5 RUNX3 LDAF1 WDR5 HEY1 CRY2 CASP1 C1QTNF12 TRAF4 RPLP1 RHOU CLEC4D SLC6A8 MTBP GDF15 SLC43A3 ISG15 COL13A1 EIF3CL CAMTA1 ACADM ANKRD22 EGR3 NIPSNAP3B ATL2 TNFSF8 VSIG8 PLCB1 NBN MSRB1 GNGT2 IL15RA DNAJC15 FUZ TSPAN17 SNRPA1 ERI1 SLC27A3 MDM2 REEP4 SLC12A1 ARAP2 FANCL FNDC10 ISCA1 TMX3 TXNDC16 SLC46A2 ZDHHC13 SERPINE3 DUT OPN3 AOC3 BMPR2 VCAN CETP TRIP6 ZNF395 MPHOSPH6 PCED1B ARHGEF40 TRIM5 KARS1 GTPBP2 GPCPD1 MTURN TRMT2A MLKL LGALS9 ZNF276 FUNDC1 NFKBIA MLLT6 PHOSPHO1 CARD19 CACNA1E RPS26 PSMB2 LIMK1 HMGA1 IL18R1 MYBPH MRGBP ANKRD23 HEATR3 SLC67A2 OSM FGD2 LMNB1 PLEKHG3 FBXW7 ZNF518A AK9 MRPL45 LYRM1 TESK1 SERTAD2 RGS16 LIPA APOBEC3D TNRC6A AGAP4 HVCN1 ZNF574 GAPT ZNF326 IGSF23 PF4 TRIM3 RAB36 SLC45A4 HLA-DPA1 ISL2 MAP2K7 RNASE2 BICDL2 EXOSC4 NID2 COMMD4 FRMD4B REEP3 STAMBPL1 KLRB1 DAAM2 TIFA ATXN7L2 PRKRA CRISPLD2 PIM1 PLAC8 CACNB4 IL2RB ARHGEF3 NUCB1 MMP8 CPLANE2 SHISA5 RSPH14 CPNE5 PSMB8 MAFK EIF4G3 NSF H2AJ DOK3 DNAJB1 TBC1D15 OR52K1 TPP2 MMD STIP1 ETV7 CCDC146 ZNF133 PUSL1 SERPING1 ADA2 LNX2 RPL23A SNX20 STN1 IFI44 NMRK1 MYL12A MTERF2 EMD PRMT1 TIMELESS DBP VSIG10 HMGN3 FCRL6 VAT1 RMDN3 TULP2 TMEM60 PARP12 CARD6 REXO2 RFC4 NELFA CLPP DUSP7 IFITM3 SLC35E3 PET100 MFNG TSPOAP1 RNF115 TMX1 ABTB3 APBB1 SESTD1 SSB BNIP3L RCL1 ABCA13 JUN RRP1 ADAP2 XYLT1 HLA-DRB5 BLVRB SMPDL3A ZNF83 SP110 CYP1B1 CRTC2 SPTB CYB561 H4C3 ZNF219 GYPC IFI35 THNSL2 ABI3 ZNF746 DDX60L HLA-DMB TCN1 ZNF438 C6orf136 ABCC6 MFN2 LOXL3 RHEBL1 BPI HMOX1 JMY HMGN4 BMF NEMP1 TMC6 BMP6 TIGD3 GRAMD1B IGFLR1 SCAP AANAT STAT2 NFIC ACTG1 KREMEN1 NR2F6 CNDP2 MTHFD2 HERC5 PTMA EREG IFIT5 NLRC4 PRADC1 LY6G5C EIF3J SLC7A5 SETD1A ARHGAP21 NME4 PPP1R14B KLF4 DNAJC13 OPN1SW IL24 DNAJB2 NCKIPSD RPL39 TTC9 FCN1 SP140L DCST1 KIAA0040 TNFRSF25 ENTPD2 NIPAL3 TDRD7 TENT4A SYNJ2 STK3 FCHO1 MEF2A CAVIN2 DUSP3 UBXN11 FAM117B PODXL2 CMTM3 ODAD1 ZCCHC17 CTSA MT2A KAT6B ABHD17A BCL2L1 PITPNM1 HSD17B10 PRKCH RNF213 F5 EPSTI1 RIGI ARL3 FABP6 PDCD1LG2 DDX60 NIBAN2 SLC25A29 STAC3 BUD23 SECTM1 FAM111A SEPHS2

Column: 41564_2021_1049_MOESM4_ESM.xlsx-SupTable17-Gene_Ensembl_ID
Caption: Supplementary Tables 2–13,15–17,19–31,33,34,38–53
Genes (1043): NR1D1 ARL8B TRIM39-RPP21 ZBTB24 RFX8 FAAP24 VPS9D1 DYRK1B P4HA2 TCHP CATIP EIF1AY HAVCR2 SACK1H TSNARE1 SERPINB2 OXSR1 CTH MARCO PCP4L1 NECTIN2 HS3ST3B1 NFIL3 ZMYM3 PDE6H GRIK4 RPS6KA4 RNASE3 CMTR2 BIN3 PLIN5 CELA2B LIPM PDE2A TMEM266 CXCL16 HK2 TGIF1 QSOX1 GSG1L2 NANP CCDC9B ANXA3 SPATC1L TSPYL5 CFAP77 ZBTB43 CFAP53 ZNF331 SLC7A5 HAPLN3 RAB11FIP1 ZBTB2 NPIPB2 FAM117A DPEP3 CHRNE MS4A1 NUP42 OSM GLTPD2 DIPK1A EXT1 TNNT1 PARP16 CDKN2AIP CFL2 GDF15 SPTBN1 SLC22A1 VMO1 GAS2L1 SLC39A8 NLRP9 DDO POMGNT2 LOXL4 TMC6 ANXA9 ATP1B1 FAM78A PXMP4 NR4A2 CD244 KMO ZBTB7B COL26A1 SLC1A3 IL1R2 IRS2 CREM SULT1A1 KIFC3 MTHFS NDEL1 CCDC200 PER2 MCL1 MPHOSPH6 ISG20 CAMK1G CSF1 GABPB1 SEMA6B NANOS3 BCOR TRMT10A SIRAL2 HPS6 LHFPL2 PHAX KLHDC8B RBM38 CD79B KLHDC7B SUGCT AMDHD1 UPK2 GIP DCLRE1B SPHK1 C1QC LONRF1 P2RY2 ILDR1 INSL6 SOWAHD ADGRG3 UTS2 FRAT1 SGCZ PTGS2 MFAP4 PLD4 SOCS3 BTBD8 APOL1 PAM IMP3 RNF126 MXD1 ENPP2 CCRL2 NFXL1 ARMC5 IRF4 HBEGF FLT1 CLEC4E SPSB1 STEAP1B MB21D2 PANX2 TRAFD1 H2AC6 CD8A NR1I3 CLEC4F CLCN1 MTHFD2L LMOD2 AFF3 SRGN PDCD5 LIN9 HIGD1C KYNU YJEFN3 OLR1 ECT2 METTL1 NUDT7 ANKRD37 RCSD1 TCP11L2 HDHD5 YWHAH AGAP4 HLA-G TMEM273 NLRP3 KLHL24 RASSF1 STMN3 CYP1B1 UPP1 NRG1 CR1L GBP2 GIMAP7 LRRC25 CLPX ZBTB6 PYGO2 INKA1 COL8A2 SPAG4 ACY3 SPATA31G1 IL34 DNAAF1 NFKBID PHLDB1 ARHGEF3 KLHL21 DEGS1 CDPF1 LAMC1 LGALS12 THNSL2 SHISA4 RGS14 ZNF792 RFX2 KCTD7 ABCA1 RRS1 TNFAIP6 S1PR3 NRIP1 ME1 AANAT ISY1-RAB43 ARID5B FCER2 SMAD7 KDELR3 NEDD9 SGSH MRPS2 SRA1 RAPGEFL1 EPSTI1 PTGIR BBS10 TRIM35 SPESP1 NOTCH1 UNC119B RNF113A DDX20 PLAAT3 ITGB8 IER2 PLIN4 EGR3 SPRY1 CFAP161 FAM124B KLF12 CLEC4D DHX34 HTRA1 KLF2 LDLR DUSP8 SPECC1 TMEM167A MCM8 EMP1 MIEF2 RGCC COX18 STK17A FANCF FCER1A MELK ALOX5AP CITED4 MERTK ZBTB39 CEBPG EPAS1 S100A11 SGMS2 HAS1 TRIM65 SPP1 MRFAP1L2 SYAP1 NME4 MRPL44 IRAK2 TMC8 SEMA3F BIN1 DNER UBXN10 NIF3L1 CHST8 MCEMP1 CD69 MICB TGM2 SRI STARD5 POMC ST6GAL1 NIBAN3 SLC30A1 ZCWPW2 CASS4 CDC42EP1 RASA2 ZBTB9 AHNAK TMED5 ESPL1 RUMY1 TPRG1 CC2D2A CCR3 TTC9C RDH12 MXD4 CTNNAL1 ANKRD22 PPARGC1B CISH NAPG MKNK2 NUP43 CD79A AURKC ADCY3 ID3 SERPINE1 CMC2 CASP2 FCAR APOA2 CENPU TACR2 AASDHPPT SLC2A3 STEAP4 DHCR7 TRIM69 C1QB STX1A CDHR5 DHRS9 AMOTL1 SAMSN1 FCRL1 CTRC IL12RB1 ZNF740 IL18R1 TUBB MYBL2 RNF152 ATP1B3 LMO2 RUNDC1 PLEKHG2 FZD2 SMPDL3A UBAP1 GPC5 CD82 ITGAE KHK HBM EPHX3 KBTBD11 ADORA2B MTURN EFCAB8 FOSL1 ADARB1 NTHL1 ARVCF PODXL2 ARHGAP39 TNFRSF21 PRXL2B E2F2 LAMB3 MAFB BMP6 SERTAD1 QPRT PDK4 ACOD1 JMJD6 BTG3 MAP1LC3B2 HVCN1 HSD17B14 CYTIP STAT4 SHROOM1 TMEM119 ID1 VEGFB KBTBD8 HOOK2 FBXO38 GAS6 MAPK8IP1 ZNF408 TSKS TRAF3IP3 TMEM255B C6orf136 SPMIP11 S100A13 BBC3 HSPH1 SEMA7A EDN1 KLF9 KLHL11 ZNF217 ALPL SLC17A9 KNSTRN ZNF395 THBD OBI1 PAQR8 INSL3 MRM2 LIF PDCD2L MXRA7 ABI3 PPIF L3MBTL4 CCL20 CREBRF DUSP7 KCTD12 P2RY1 RIN1 GNA13 MTSS1 NEU4 LAMB2 H2BC21 CHSY1 PDE4A SORCS2 GPX3 RASGEF1B TPPP3 SLC2A14 CX3CR1 APOBEC3A TEX22 HSPA12B QPCTL TMEM86A APBA1 SLAMF8 DOCK3 PANX1 PHAF1 KCNJ15 CRISPLD2 CKB ENHO HDAC9 GADD45B TSPOAP1 FFAR2 HTRA4 ASF1B TOMM40L STAT1 ERRFI1 ZFP14 PHLDA2 PRKN KAZALD1 CEMIP2 AHR SLC25A33 SLC2A1 CYP27B1 BCAT1 CCL2 MEX3D UTP3 HCRTR1 NHERF1 APOL4 RASSF3 SPRY2 PLEKHG3 LIN7B H3C4 SH3BP5 PAQR7 SH3PXD2B ZNF354A CXorf38 CCNH PEX11B ACYP1 KCNAB1 RAB3A ASPH SEMA4B AIM2 PWWP2B CFAP45 GLS TIAM1 RIOX2 TCN2 FLVCR2 PAOX SLC1A5 WARS1 ANKRD9 TBCC NFILZ PDLIM1 GRID2IP THOC3 ACVR2A SNAPC1 CLEC10A HSPA1B FAM117B TRMT6 RNF166 MAF EGR2 HLX SPATA2L ATP23 BTBD19 NFKB1 FKBP1A ZNF48 SLC29A3 APCDD1 GCH1 SLC29A1 BZW1 KLHL2 CD180 CACNA2D3 TOP1 CXCL8 GJC2 MPIG6B CXorf65 SMIM36 LTF PTPN7 WDFY2 DNAH17 DBP GAL3ST2 SLC25A47 PHF13 PPP1R18 MYH10 SYN1 H2BC4 HPSE2 MEX3B CST7 SELENOK MTFMT ARID3A PHLDA1 RGMA CD300LD MGAM ACSL1 LYPD3 FGFR1 PLEKHG6 ADO RYR1 ZNHIT2 TIMM21 IL6 PLPPR3 CA4 SMN2 DUSP12 ZBTB3 FTCDNL1 SERPINB9 MALSU1 PDE4B WDSUB1 TREML2 RUMY4 TPM4 REC8 DHCR24 TNFSF15 NT5M MTNAP1 CLBA1 CLSTN3 DSC2 PLAGL2 NT5DC3 SP4 TOGARAM2 MT1E SEPHS2 ARID5A ARL5B SPNS3 SMAD6 F3 XRCC3 MMP9 SH2D1B SPRED2 EFNB1 GEM RUMY2 HS6ST3 SERTAD3 CD274 RAPH1 UNG ANXA1 GEMIN6 MAN1A1 MTHFD2 PAPSS2 HSD3B7 ATP13A3 HMGB3 SDC4 NOL4L IFRD1 MS4A6A UNC5B PLAUR GABARAPL1 CCZ1B RPAP3 SAAL1 LIPT2 PI3 SLC33A2 UPB1 TMEM106A MMP19 BRF2 CRB2 FOSL2 MCM3 SLPI TMEM217 RNF227 CLEC4G IL1RN CMKLR1 DUSP5 MIS18A MAMLD1 CTSL GK5 CXCR1 PTGER2 POU2F2 WDR76 ELL2 GPR3 TEX11 SLC45A3 IL10 TAMALIN IL1R1 NAB2 NHERF2 PIK3IP1 NID1 SNX20 B3GNT8 IFIT5 WHRN KBTBD7 GDPD3 UAP1 MAPK6 ANP32D TRIT1 CXCL5 RNF138 PFKFB3 CISD1 ANGPTL6 EHD4 HES1 BCL2 PCBP3 STARD4 CMTM2 HSF2BP IVNS1ABP DPH3 FGD4 RP9 IFITM5 ZBTB34 RHOB PRR16 CASP9 IRF5 DDX3Y NCR3 SNAPC3 CALHM2 MASTL NAMPT TGDS ST3GAL1 ZNF574 VCAN ULK1 CCL7 CSNK1A1 MUC1 ZNF304 CD38 FRAT2 PDRG1 NLRP6 DSE SUPT3H HHEX KCNG2 IBA57 CACNA1A RPS26 SAMD1 IL1RAP CCIN RRAD PLIN2 PHF23 OASL PRAM1 SGPP2 MOCS3 AREG TNFRSF12A RAD51AP1 BEX1 CRPPA ZNF579 LYPD2 CHI3L1 VPS37C APBB3 SMIM35 KLF5 ALDH1A2 VSTM1 MXI1 ZNF296 ETS2 CD55 PYGM TTLL11 LRRC4C RTP5 ADGRD1 HS6ST1 PPP1R9B MPPE1 PHOSPHO1 NR4A3 CXCL1 CD70 PXT1 SDC2 GK PKP2 PRDM8 LOC400499 TSSK3 CDK5R1 CFAP210 DYNLT4 AVPI1 TOP1MT PNPLA8 SPON2 ICAM5 LIPN CD5 BORCS6 SEZ6L MAP4K1 CYP2S1 COL9A2 RHOF NPIPA5 KREMEN1 CACYBP SWT1 JUN MCOLN2 PLLP MTMR7 TNFRSF18 ABHD10 PEBP4 SNTA1 ACSL3 TMEM158 ZDHHC1 MYL11 PTGDR2 ZNF441 GSPT2 TREML1 LAP3 IL36R LY9 NRARP ERCC8 C5orf58 TYMS PPARG KLRG1 RPUSD2 EPGN MAX RGS7 ADNP2 H2BC5 GBP5 PSMC3IP APBB1 TKTL1 AK8 CIB3 LONRF3 TMEM88 GBP1 CELF1 ULBP2 TMEM52B THBS1 SLC15A4 GALNT17 CR1 MXD3 TRIB1 SQLE RNASE2 PDIK1L DIPK2A CAMK2G BCL6 DNAAF11 ALKBH4 EDNRB MAFF RHEB TLNRD1 PRICKLE3 HMGCR RIPOR1 CRYBG2 PMEPA1 ST3GAL2 HRH1 GIMAP4 KCNS3 C1QA POFUT3 CARD11 PDCD1LG2 C11orf21 LGALS3BP PDCD1 SLFN12L KCNC3 CXCL3 CNIH2 ABHD17C CLMB IFI27 SLC35F3 RAB9A SPINT1 IL1B CRYZ THRA ASTL MRPS30 EREG SERPING1 DGKE SLC7A11 BCL2A1 MELTF NUAK2 TEAD4 DEPTOR ANKRD28 TARM1 SLCO4A1 NRIP3 DBF4 RYR2 PYY MREG FCMR POGLUT3 XKR6 NSUN5 IPCEF1 IGSF8 ZNF703 HSPB1 RPP25 ZNF718 COL9A3 PNP HELZ2 MS4A4A NABP1 ZC2HC1B PTGFRN OTUD1 CDCP1 MIS18BP1 CLU NSUN4 TFRC ETF1 PRR12 DRC4 LRP3 UBE2L6 SELENOS AGPAT5 PEX11G PRDM1 RAVER2 TMEM11 ARHGEF2 IVD KDM6B DPYSL2 RIPOR3 FANCL CD80 PPFIA4 WASF1 AHDC1 SPINK4 BEGAIN RASSF7 DYNLT5 XYLB OR2B11 SYN3 MSH2 FBXO32 RGL1 CD1B MCTP2 RPP40 CLEC12A CLEC17A ATP2B1 LY6G5C TIMM29 ZNF823 MAP3K8 CD52 TMEM132A FAM20A S100A2 CARD9 CRTAM SLC33A1 RIPK2 ING1 CARD14 CCNG2 TG TIGD3 FAM110B DOCK4 MAPK13 CNBD1 CLN8 ZNF770 ARHGEF17 CPLX1 TBC1D10A SIRT4 ZDHHC7 GPR35 MSR1 MIEF1 ATXN7L2 NT5C3A DGAT2 CRADD ADM PLK2 DCDC2B FAM43A DDX60L LSMEM1 MRPL17 SLC24A3 CAMSAP2 ST6GALNAC2 WASHC1 CDCA4 CXCL2 ATG4C ZNF775 SLC16A10 BMF TCOF1 JAG1 ANPEP MCRIP2 SGK1 IL18RAP RAB38 TRIM36 CSRNP1 CTU1 CASP4 MAGEH1 MRFAP1L1 REC114 CMTM4 FSAF1
